Gene lists read by software from the paper's tables and supplementary files (Rummagene). Names were converted to human gene symbols, whatever the organism studied; row order is not kept.

Genes (8): IL17A, IL17F, IL10, IL5, IL2, IL22, IL4, IL6
Column: fimmu-15-1367252.nxml-Table_4-Variables

Paper: PMC11371600
